Paper: PMC421747
Source: Rummagene, which extracts columns of genes from supplementary tables. Genes are given as human symbols even where the study used another organism, and not in the table's order.

Column: 1477-3163-3-8.nxml--Unnamed_2
Caption: a strong downregulation of CYP1A1 expression after exposure to both concentrations of curcumin for **3**  Early response genes in Caco-2 cells after exposure to curcuminGene SymbolCYP1A1AKR1C1EGR1NR2F1NR4A1MTF1FOSBHNRPA0POLR1CPLCB2TLOC1SLC7A5ITGAETUBB2ETR101
Genes (14): AKR1C1 CYP1A1 EGR1 FOSB HNRNPA0 IER2 ITGAE MTF1 NR2F1 NR4A1 PLCB2 POLR1C SEC62 SLC7A5
